Paper: PMC10827783
Gene lists read by software from the paper's tables and supplementary files (Rummagene). Names were converted to human gene symbols, whatever the organism studied; row order is not kept.

Column: mmc1.xlsx-S2-Table_S2_Summary_of_13_cuproptosis-related_genes
Genes (13): ATP7B DBT PDHA1 DLST SLC31A1 GCSH ATP7A LIPT1 DLD PDHB FDX1 DLAT LIAS

Column: mmc1.xlsx-S3-Table_S3_The_primer_sequences_for_qRT-PCR
Genes (10): COMP CDC42EP5 CXCL3 ASCL2 COL8A1 SGCE GAPDH MKX PTGIS FLNA

Column: mmc1.xlsx-S4-Table_S4_Spearman_correlation_analysis_of_the_12_cuproptosis-related_genes
Genes (52): IL1A NLRP7 CHMP4C IL18 IL1B CHMP6 IRF1 NOD1 NLRP1 IRF2 SCAF11 FDX1 SLC31A1 TP63 BAX PRKACA DLAT GZMB CASP1 DLD LIAS TNF TP53 CASP3 NLRC4 CASP9 CYCS GSDMB CHMP2A BAK1 PLCG1 CASP6 DLST NLRP3 NOD2 HMGB1 GPX4 GSDMD CASP5 CHMP7 CASP4 CASP8 CHMP4B PDHA1 GSDMC IL6 PYCARD PDHB ELANE LIPT1 CHMP2B NLRP6

Column: mmc1.xlsx-S4-Unnamed_1
Genes (53): CHMP7 GZMB NOD1 NLRP7 LIAS PYCARD DBT DLST GSDMC IL18 NLRP3 GSDMD TIRAP CASP5 ATP7A PDHB CHMP6 CHMP2A IL1B TP63 ELANE CASP6 CASP3 DLD DLAT CHMP2B CHMP4B GSDMB NLRP1 HMGB1 PLCG1 IRF2 IRF1 PDHA1 NLRP6 TNF SLC31A1 PRKACA IL1A GPX4 SCAF11 NOD2 CASP4 CHMP4C TP53 IL6 CASP8 GZMA CYCS NLRP2 ATP7B NLRC4 CASP9

Column: mmc1.xlsx-S6-Table_S6_Univariate_Cox_regression_of_365_CRGs_for_the_OS_of_gastric_cancer_patients
Genes (365): PLEK2 ANKRD35 FBLN5 GPA33 TMPRSS2 SVEP1 MAP7 TPM2 SULF1 PIGR ROR2 UGT8 EFEMP1 PRELP MRGPRF LGI2 OGN MAP1B THBS4 FXYD6 INMT E2F8 CBX6 SYT11 DSC2 MOGAT2 CNN3 BCL2L15 PTGIS MFAP4 PGCKA1 CCL25 TGFB1I1 POPDC2 SGCE PDZRN3 ISLR CCL20 NAP1L3 AOC3 NRXN2 ATP8B2 GLYCTK MPDZ SFRP2 RAB23 CHRDL1 BCHE CAP2 ARMCX2 OMD ACE2 ANGPTL2 JAM3 OLFML3 HSPB6 GHR RERG CLIP4 LIX1L FSTL1 STON1 SSPN HSD11B2 GRP OLFML2B CILP FBLN1 FRK ZFPM2 TAC1 MGP FBXL22 LMOD1 FBN1 POPDC1 CYP1B1 TMEM119 FRZB COL1A1 HNF4G SAMD5 GAS1 AURKA GFPT2 FOXA1 GATA4 BRI3BP UBE2E2 C1R CXCL13 PEG3 ATP10B CHRDL2 MSN ASCL2 VIP CPXM2 PIP5K1B NR2F1 TCEAL3 PRICKLE1 MEOX2 AP1S2 PKP2 PRNP AGMAT MYB HOOK1 SALL2 SSBP2 ADH1B SETBP1 COL10A1 FLNC ITGA5 GYPC NXN BEX4 THBS1 UCHL1 JAM2 TGFBR3 RSPO3 TUBB6 RSPH1 SLC37A1 SMTN HSPB7 LAYN OIP5 RGMA MKX NDN MAMDC2 ALDOB MYO1A PDGFRL ZNF423 MYL9 C14orf132 MOXD1 CNN1 TRPC1 KCNMB1 KANK2 SLC27A2 DQX1 DES PLN RAB31 SLC25A15 PKD2 SOD3 C1S MXRA7 SIX2 IGFBP4 FERMT2 PBX3 GPT EVC FBLN2 COXFA4L3 SCRG1 FNBP1 FBXO32 PCOLCE ASB5 RCAN2 KCNJ8 MMP12 DCLK1 FRMD6 BGN RBPMS2 ATP2B4 CASQ2 NRXN3 TCEAL2 PALLD ZBTB16 SPARCL1 C3 COL6A2 HMMR COL8A1 PGM5 LMO3 CCDC80 BNC2 APOD NBEA CNTNAP1 DEGS2 COLEC12 JPH2 LDB3 CDS1 CCNB1 THBS2 BARX1 TCEAL7 ARMCX1 MFAP5 ITGBL1 TSHZ3 PSD BTNL3 PALM CDO1 PPP1R14A CSRP1 MAP1A MN1 TMEM171 SACK1B SYNPO2 F13A1 IGFBP6 CPE PDZRN4 SMOC2 CRISPLD1 CFL2 AKAP12 CDCA3 PPP1R3C MYH10 MYH14 FAP SERPINF1 COL1A2 FHL1 KCNMA1 DDR2 KCNA5 CLIP3 PLAC9 CAV1 SFRP1 MYH11 LOXL4 SGCA DSG2 EFEMP2 COL15A1 ACY3 DCN CSPG4 SSTR1 CRYAB TMEM54 CAND2 CTHRC1 PLEKHO1 PENK SFRP4 TIMP2 MSRB3 COPZ2 EHD2 LRRC31 RGL1 VGLL3 FILIP1 ADCY5 PTN SEMA3A TGFB3 COX7A1 CCL2 MYO5B SLIT2 AEBP1 FMO2 HNF4A ANKS4B EDNRA CDC42EP5 DEPDC1B AGTR1 HAND2 SRPX C7 DNAJB5 PDSS1 FLNA GPM6B MLLT11 TNS1 LGALS1 CHRNA3 PRRX1 DPYSL3 KCNE3 SPON1 DDC ATP1A2 NAT2 PRICKLE2 SMPX PLEKHH1 GATA6 TIMP3 SMPD3 SORBS1 TRIM15 ACTG2 TNC PRUNE2 MYLK CALD1 KLHL5 HSPB8 TACR2 FN1 PLA2G4C SERPING1 ACTA2 TSHZ2 CXCL12 SPOCK1 PANK1 PDLIM3 SMYD1 GCNT1 RGS4 NEXN MLXIPL TMEM47 BOC HSPB2 POF1B TMOD1 DACT3 OVOL1 FABP4 EML1 FNDC1 COMP CCDC102A SLIT3 C1orf210 CDCA8 ANGPTL1 KLF5 ITPKB PBK RNF150 EMILIN1 CDC42EP3 COL8A2 TAGLN GREM1 PODN MUC20 ST6GALNAC1 TC2N ABI3BP SH3RF2 ITGA7 LIMS2 CLDN5 COL14A1
